Source: Rummagene, which extracts columns of genes from supplementary tables. Genes are given as human symbols even where the study used another organism, and not in the table's order.

Genes (372): TMEM109, ATP5ME, ACTG1, SIAE, PRDX3, R3HDML, SPRYD4, FABP1, SCP2, TMT1B, CAPZA2, FDX1, NDUFS1, ACOT8, C4A, BPI, SSBP1, ABCD3, CYP4F2, SBSN, PEX14, GATD3, CPVL, CRYAA, DHRS7, CYP3A4, PEX3, SLC25A13, PHB2, DMGDH, CSTA, AK2, GAA, COX7A2, PPP2R3B, UQCRC1, ACSL1, ERP44, RDH16, TMT1A, OTC, MDH1, PCCB, RTN4, ARL6IP1, PEX12, DSC1, HADHB, FLG, KRT6A, H2AZ2, EBP, HRNR, KRT18, PHYH, EHHADH, MT-CO2, HSD17B8, BCKDHA, KRT78, MLYCD, DHRS7B, LMAN2, RPN1, DLGAP5, COX5A, PECR, CANX, PGRMC1, SUCLG2, MPC2, ERLIN2, UGT2B4, MTARC2, ACOX1, ARG1, SLC25A5, RAB10, KRT8, BCAP31, KRT17, DSP, GSTK1, COX4I1, TXN, ENO1, VAPB, ETFB, ATP5MG, FMO3, PEX2, ALDH1B1, DHRS4, SLC27A5, GPD1, MTTP, ENTPD5, SERPINB12, DAO, TUBA1C, LDHD, FMO5, CES1, MTCH2, ACSM2B, CTSD, ACADS, VWA8, PLD3, PRTN3, KPRP, ACAA2, CTSG, EEF2, FGG, ACTR5, IDH1, HSPE1, ACOT1, IDH2, EEF1A1, POR, ETFDH, BAAT, HSPB1, CRAT, CTSZ, DBT, GANAB, GRHPR, CASP14, FECH, STBD1, NIPSNAP1, LRPPRC, HSD17B4, ABCD1, CLYBL, LMNA, TUFM, HSD17B2, TST, SLC25A1, ACSL5, KRT10, DCXR, ACOT13, HEXB, ALDH5A1, ISOC1, HSDL2, RPLP2, ADH4, P4HB, LONP2, UGT2B17, PKP1, HIBADH, ATP5PO, SFXN1, ALDH2, ATP5PD, KRT23, NNT, LACTB2, ACOX3, PDHB, KRT16, HSD11B1, LTF, IFI30, PXMP2, ASAH1, GGH, SORD, CES2, FGA, TMED2, ETFA, PDIA6, CYB5R3, ACP2, CYP2A7, GLUD1, ACAA1, NUCB1, MTHFD1L, TXNRD2, HSD17B10, HIBCH, VDAC2, SLC25A3, UGT2B7, HBB, TGM3, FH, KRT75, HSD17B13, ERP29, KRT6B, PHB1, VAPA, TMEM33, KRT2, VDAC1, MAOB, PRKCSH, GOT2, HADHA, CYP2C8, GAPDH, TMED10, CKAP4, GATM, PDHA1, KRT1, ANXA6, AZU1, SDHA, NCCRP1, ACADVL, SOD1, SLC27A2, ALDH4A1, ACBD5, FUCA1, RIDA, PEX16, GCDH, REEP5, GLYAT, EPHX1, LONP1, ATP5PB, ALDOB, PRDX4, TF, CROT, CYP27A1, DECR1, RTN3, PEX5, STOM, HSP90B1, HMGCS2, CYP2E1, MPC1, HSPA5, HMGCL, GNPAT, KRT80, MTHFD1, KRT5, IER5L, CYB5A, LMAN1, ALB, MDH2, GSTA1, CPS1, SLC25A10, AGPS, HAO2, SSR4, CYP1A2, SERPINA1, DLST, AIFM1, CYB5R1, ACOX2, ANXA2, MCCC2, CPQ, AMACR, JAKMIP2, UQCRC2, HACL1, LDHA, ADH1A, HSD17B6, FIS1, ACAD11, PEX11B, ATP5F1A, PEX11A, CALR, PKM, AADAC, PC, HADH, SLC25A4, GLRX, BDH1, CRYZ, ECI2, ATP5F1C, KRT14, HSP90AB1, ACAT1, ATAD1, ACADM, PDIA3, SHMT2, FGB, TRAP1, ATP5F1D, PCCA, AK3, IVD, ATP2A2, SUCLG1, HSPD1, NADK2, PEX1, KRT6C, ALDH9A1, LYZ, PDIA4, SCCPDH, IARS2, PRDX5, CALML5, DDOST, REEP6, APMAP, SEC22B, ALDH3A2, SOD2, HSPA9, RAB8A, PRDX1, PAFAH2, PPIB, DLD, POF1B, KRT9, PEX11G, DECR2, MAOA, ATP5F1B, CPT1A, SARDH, ACO2, ELANE, HP, CYP4A11, HSPA8, CTSB, ALDH7A1, AGXT, MPO, ECH1, MPST, HAO1, DSG1, ACADSB, PCK2, ABAT, PIPOX, MMUT, CAT, CPT2, ECHS1, UGT1A1, EPHX2, CYP2C9, JUP, KRT4, APOH, TMEM135, CRYAB, ALDH6A1
Column: pone.0057395.s009.xlsx-Table_S2-Unnamed_3
Caption: peptide and protein identifications as well as profiling data are reported in Tables S1, **S2**  List of all proteins identified by MS-based proteomic analyses of Nycodenz density gradient fractions 4 to 12 of human liver. Additional information about peptide identifications is listed in Table S4. For full spectral information visit www.ebi.ac.uk/PRIDE with accession 11791.(XLSX)  Click here for additional data file

Genes (57): FIS1, HSD17B4, ECI2, HMGCL, PRDX5, DHRS4, PEX2, PEX14, ACSL5, HAO2, DECR2, ACOT1, ACSL1, PXMP4, CAT, MLYCD, EHHADH, PHYH, PECR, PIPOX, SLC27A2, PEX11B, ACAA1, GSTK1, PEX16, LONP2, ATAD1, ACAT1, IDH2, PEX3, MTARC2, ACOX1, ACOX3, EPHX2, BAAT, HAO1, ACOT8, PXMP2, TMEM135, CRAT, ABCD1, HACL1, PEX11A, CROT, IDH1, AGXT, GNPAT, ACAD11, AMACR, DAO, ACOX2, PEX12, ACBD5, SCP2, AGPS, ABCD3, ECH1
Column: pone.0057395.s010.xlsx-Table_S3-Unnamed_3
Caption: and protein identifications as well as profiling data are reported in Tables S1, S2, **S3**  Catalogue of known peroxisomal proteins identified in human liver peroxisomes. (XLSX)  Click here for additional data file

Paper: PMC3583843
